Source: Rummagene, which extracts columns of genes from supplementary tables. Genes are given as human symbols even where the study used another organism, and not in the table's order.

Genes (14): AP3B1, CD27, CDC42, ITK, LYST, MAGT1, NLRC4, PRF1, RAB27A, SH2D1A, STX11, STXBP2, UNC13D, XIAP
Column: fimmu-11-608492.nxml--Gene_locus
Caption: familial HLH, or FHL are characterized by failure to deliver cytotoxic granule contents ( **Table 1**)  Genetic conditions associated with predisposition to HLHUnknownPerforinMunc13-4Syntaxin-11Munc18-2Rab27αLYSTAP3B1SAPXIAPMAGT1ITKCD27NLRC4CDC42

Genes (9): AP3B1, CD27, CDC42, ITK, LYST, MAGT1, NLRC4, UNC13D, XIAP
Column: fimmu-11-608492.nxml--Protein

Paper: PMC7793976
